Paper: PMC11711664 (part 1 of 4)
Gene lists read by software from the paper's tables and supplementary files (Rummagene). Names were converted to human gene symbols, whatever the organism studied; row order is not kept.

Column: 41598_2025_85366_MOESM1_ESM.pdf-0-Genes
Genes (21): ACACB, ACTB, AHCY, ASNS, AURKA, BCAT1, CDK1, CTPS1, DEPDC1, DHFR, EGFR, GART, HMMR, NME1, PAICS, PC, PDK4, PFKP, PKM, PPAT, RRM2

Column: 41598_2025_85366_MOESM1_ESM.pdf-2-RRM2
Genes (22): AHCY, ASNS, AURKA, CDK1, CTPS1, DEPDC1, DNMT3B, DSC2, EGLN3, GART, GGCT, HMMR, LRPPRC, NME1, PAICS, PFKP, PKM, POLR1B, PPAT, SLC7A11, TDO2, VCAN

Column: 41598_2025_85366_MOESM2_ESM.xlsx-Upregulated-Gene_symbol
Genes (1877): AADAC, AAMDC, AASS, ABCA1, ABCA5, ABCA6, ABCA8, ABCA9, ABCC9, ABCD2, ABHD14B, ABHD15, ABHD5, ABHD6, ABI3BP, ABLIM3, ACAA2, ACACB, ACADL, ACADM, ACADS, ACAT1, ACER2, ACER3, ACKR1, ACKR3, ACKR4, ACO1, ACO2, ACOT13, ACOX1, ACSL1, ACSL4, ACSL5, ACSM5, ACSS2, ACSS3, ACTR1A, ACVR1C, ACVR2A, ADA, ADAMTS1, ADAMTS18, ADAMTS2, ADAMTS3, ADAMTS5, ADAMTS9, ADAMTSL3, ADD3, ADGRA2, ADGRD1, ADGRF5, ADGRL2, ADGRL4, ADH1A, ADH1B, ADH1C, ADH5, ADHFE1, ADI1, ADIPOQ, ADIRF, ADK, ADM, ADRA1A, ADRA2A, ADRB1, ADRB2, ADSS1, AFAP1L1, AGFG1, AGPAT2, AGPS, AGTPBP1, AGTR1, AHNAK, AIDA, AIF1, AIFM2, AK2, AK3, AK6, AKAP11, AKAP12, AKAP19, AKAP7, AKIRIN2, AKR1B1, AKR1C1, AKR1C3, AKT3, ALAD, ALDH1A1, ALDH1L1, ALDH2, ALDH3A2, ALDH4A1, ALDH5A1, ALDH6A1, ALDOC, ALG9, ALKAL2, ALPK3, AMOTL2, ANAPC10, ANAPC16, ANG, ANGPT1, ANGPTL1, ANGPTL2, ANGPTL4, ANGPTL8, ANK2, ANKDD1A, ANKRD29, ANKRD33B, ANKRD35, ANKRD40, ANKRD46, ANO3, ANO6, ANTXR2, ANXA1, ANXA5, ANXA6, AOC3, AOX1, AP1S2, APBB1IP, APBB2, APCDD1, APIP, APOB, APOD, APOL6, APOLD1, AQP1, ARB2A, ARG2, ARHGAP20, ARHGAP21, ARHGAP24, ARHGAP28, ARHGAP31, ARHGAP42, ARHGAP5, ARHGAP6, ARHGEF28, ARHGEF40, ARHGEF6, ARHGEF7, ARID5B, ARL2, ARLN, ARMCX1, ARRB1, ARRDC3, ARRDC4, ASAH1, ASPA, ASPH, ASPNAT, ASS1, ATF3, ATL3, ATOH8, ATP1A2, ATP23, ATP2B4, ATP5MC3, ATP5MK, ATP5PB, ATP5PO, ATP6V0E1, ATP8B4, ATPAF1, AUH, AVEN, AVPI1, AVPR1A, AXL, AZI2, B4GALT6, BAG2, BAG4, BANK1, BBIP1, BCAP29, BCAR3, BCAT1, BCHE, BCKDHB, BCL2, BCL2L13, BCL2L2, BCL6, BDH2, BHLHE41, BHMT2, BICC1, BIN1, BLOC1S6, BMP2, BMPER, BMPR1A, BMPR2, BNC2, BNIP2, BNIP3, BNIP3L, BOC, BOK, BORCS7, BPHL, BPNT2, BRAF, BRI3, BST1, BTBD6, BTBD8, BTD, BTF3L4, BTNL9, C11orf96, C14orf180, C15orf40, C16orf54, C16orf95, C19orf12, C1GALT1C1L, C1QA, C1QB, C1QC, C1QTNF1, C1QTNF2, C1QTNF7, C1S, C1orf115, C22orf39, C2CD2, C2orf76, C3, C5AR1, C6, C6orf120, C7, C8orf34, C8orf88, C9orf72, CA3, CA4, CAB39L, CABLES1, CACHD1, CACNA2D1, CALB2, CALCOCO2, CALCRL, CALM1, CAMK1, CAMK2D, CANX, CAP2, CAPZA2, CARD16, CARD6, CASP1, CASP4, CASQ2, CAST, CAT, CAV1, CAV2, CAVIN1, CAVIN2, CAVIN3, CC2D2A, CCBE1, CCDC107, CCDC141, CCDC178, CCDC28A, CCDC3, CCDC50, CCDC69, CCDC71L, CCDC80, CCDC82, CCDC85A, CCDC88A, CCL13, CCL2, CCL8, CCM2L, CCN1, CCN5, CCND2, CCNDBP1, CCNG1, CCNH, CCSER2, CD14, CD163, CD164, CD200, CD209, CD248, CD300LG, CD34, CD36, CD58, CD69, CD99, CD99L2, CDADC1, CDC14B, CDC26, CDC37L1, CDC42EP2, CDC73, CDH5, CDKN1C, CDKN2B, CDKN2C, CDO1, CDON, CEBPA, CEBPD, CELF2, CEP112, CEP126, CEP63, CEP68, CERT1, CFAP300, CFD, CFH, CFL2, CFLAR, CGRRF1, CH25H, CHCHD10, CHEK1, CHL1, CHMP2B, CHP1, CHRDL1, CHST7, CHURC1, CIB2, CIBAR1, CIDEA, CIDEC, CILP, CITED2, CKB, CKMT2, CLCN4, CLDN11, CLDN5, CLDND1, CLEC10A, CLEC2B, CLIC2, CLIC5, CLIP1, CLIP4, CLMN, CLMP, CLN5, CLSTN2, CLU, CLYBL, CMA1, CMC4, CMPK1, CNBP, CNIH1, CNKSR2, CNRIP1, CNTN3, COBLL1, COL14A1, COL15A1, COL4A1, COL4A2, COL5A3, COL6A1, COL6A6, COLEC11, COLEC12, COMMD10, COMMD6, COPG2, COPS2, COPS4, COPZ2, COQ8A, CORO1C, CORO2B, COX14, COX7A1, COX7C, CPA3, CPE, CPEB1, CPED1, CPM, CPNE2, CPQ, CPS1, CPVL, CPXM1, CPXM2, CR1, CRADD, CRBN, CREB5, CREBL2, CREBRF, CREG1, CREM, CRIM1, CRK, CRLS1, CRTAP, CRY2, CRYAB, CRYBG3, CRYL1, CRYZL1, CS, CSDE1, CSF1R, CSGALNACT1, CSN1S1, CSRNP1, CSRP2, CST3, CSTA, CTH, CTIF, CTNNAL1, CTSC, CTSG, CTTNBP2, CUL5, CUTC, CWF19L2, CXCL12, CXCL14, CXCL2, CYB5A, CYB5B, CYB5D2, CYB5R3, CYBRD1, CYGB, CYP26B1, CYP2U1, CYP4B1, CYP7B1, CYRIA, CYS1, CYSTM1, CYYR1, CZIB, DAAM1, DAAM2, DAPK2, DBP, DBT, DCBLD2, DCLK1, DCN, DCTD, DCTN6, DCUN1D3, DCUN1D4, DDHD2, DDIT4L, DDR2, DDX6, DECR1, DEFB1, DEFB132, DENND2A, DENND4C, DENND5B, DEPP1, DGAT1, DGAT2, DHDDS, DHFR, DHRS11, DHRS12, DHRS3, DHRS7B, DHRS9, DIAPH2, DIP2C, DIPK1A, DIS3, DIS3L, DIXDC1, DLAT, DLC1, DLD, DMAC1, DMAC2L, DMD, DMGDH, DMRT2, DMTN, DNAAF9, DNAJB4, DNAJC15, DNASE1L3, DOCK11, DOCK6, DORIP1, DPH3, DPP4, DPT, DPYD, DPYSL2, DRAM2, DRC8, DSE, DSEL, DTD2, DTWD1, DTX1, DUSP1, DUSP14, DUSP6, DYNC2H1, EBF1, EBF2, EBF3, ECH1, ECHDC1, ECHDC3, ECHS1, ECI2, ECM2, ECRG4, ECSCR, EDNRB, EEA1, EEF1A1, EEPD1, EFEMP1, EFEMP2, EFNA5, EGFL6, EGFLAM, EGFR, EGR1, EGR2, EGR3, EHBP1, EHD2, EHHADH, EID1, EIF1, EIF1B, EIF2B3, EIF4E3, EIF4EBP2, ELAC1, ELL2, ELMOD3, ELOVL5, ELP5, EMC3, EMCN, EMILIN2, EML1, EMP1, EMP3, EMX2, ENPEP, ENPP2, ENPP4, EOGT, EPAS1, EPB41L1, EPB41L2, EPB41L3, EPB41L4B, EPB42, EPDR1, EPHA3, EPHX1, EPM2A, EPS15, EPS8, ERAP1, ERCC8, ERG, ESD, ESYT1, ETFA, ETFB, ETFDH, ETFRF1, EVI5, EXOC5, EXOC6B, EZH1, F10, F13A1, F3, F8, FABP4, FABP5, FADS3, FAH, FAM107A, FAM107B, FAM13A, FAM13C, FAM149A, FAM162B, FAM171A1, FAM204A, FAM228A, FAM228B, FAM43A, FAM76A, FASN, FAT4, FAXDC2, FBLN1, FBLN2, FBLN5, FBN1, FBXL5, FBXO17, FBXO25, FBXO8, FCER1A, FCGR2B, FDFT1, FDX1, FERMT2, FEZ1, FEZ2, FFAR4, FGD4, FGF1, FGF13, FGF2, FGFBP2, FGFR1, FGFR1OP2, FGL2, FHL1, FIGN, FILIP1, FILIP1L, FITM2, FKBP5, FLI1, FMC1, FMNL2, FMO1, FMO2, FMO3, FMOD, FNDC4, FNIP2, FNTA, FOLR2, FOS, FOSB, FOXN2, FOXN3, FOXO1, FOXP2, FREM1, FRMD3, FRMD4A, FST, FSTL1, FTCDNL1, FTL, FUNDC2, FXYD1, FYN, FZD4, FZD5, G0S2, GAB2, GABARAPL1, GALNT12, GALNT15, GALNT16, GAS1, GAS7, GATA6, GATB, GATD3, GBE1, GCLC, GCLM, GDF10, GDPD5, GEM, GFPT2, GGTA1, GHITM, GHR, GID4, GIGYF2, GIMAP1, GIMAP6, GIMAP7, GIMAP8, GINM1, GIPC2, GKAP1, GLDN, GLIPR2, GLRB, GLRX, GLRX3, GLUD1, GLUD2, GLUL, GLYAT, GMFG, GNAI1, GNAL, GNAQ, GNG11, GNG12, GNG2, GNPDA2, GNS, GPAM, GPAT3, GPATCH11, GPC3, GPC6, GPD1, GPER1, GPHN, GPIHBP1, GPLD1, GPN3, GPR146, GPR155, GPR180, GPR183, GPR34, GPRASP1, GPX1, GPX3, GPX4, GRK3, GRK5, GSN, GSPT2, GSTM2, GSTM4, GSTM5, GTF2E2, GTF2H1, GUCY1A2, GULP1, GYG2, GYPC, GYS2, HABP4, HACD1, HACD2, HACL1, HADH, HADHA, HAS1, HAS2, HBB, HBD, HBP1, HCAR3, HCFC2, HDAC9, HDDC2, HEATR5A, HEBP2, HELQ, HGF, HIBADH, HIBCH, HIGD1A, HIGD1B, HIKESHI, HILPDA, HINT2, HINT3, HIPK2, HK2, HLF, HNMT, HOGA1, HOXA10, HOXA5, HOXA7, HOXB7, HOXD8, HP, HPGD, HPGDS, HRCT1, HSD11B1, HSD17B11, HSDL2, HSPA12A, HSPB2, HSPB6, HSPB7, HSPB8, HTR2B, HYCC1, IAH1, ICAM2, ID1, ID4, IDH1, IDH3A, IDNK, IFNAR1, IFNGR1, IFTAP, IGF1, IGFBP5, IGFBP6, IGIP, IGSF10, IL11RA, IL17D, IL1R1, IL33, IL6, IMMP2L, INMT, INPP5K, IPO5, IRAG2, IRAK2, IRAK3, IRF8, IRS1, IRS2, ISCA1, ISCU, ISM1, ITCH, ITFG1, ITGA1, ITGA7, ITGA9, ITGAE, ITGB1, ITGB1BP1, ITGB5, ITIH5, ITM2A, ITM2B, ITPK1, ITSN1, JADE1, JAK1, JAM2, JAZF1, JHY, JRKL, JUN, KANK1, KANK2, KANK3, KANK4, KANSL1L, KAT2B, KATNAL1, KBTBD11, KCNA2, KCNAB1, KCNB1, KCND3, KCNE3, KCNIP2, KCNJ5, KCNJ8, KCTD12, KCTD20, KCTD9, KDSR, KGD4, KIF13A, KIZ, KL, KLB, KLF11, KLF15, KLF2, KLF3, KLF4, KLF6, KLF9, KLHDC1, KLHDC8B, KLHL13, KLHL20, KLHL29, KLHL31, KLHL5, KLHL8, KPNA3, L3HYPDH, LACC1, LACTB2, LAIR1, LAMA2, LAMA4, LAMC1, LAMP2, LARP6, LATS2, LDAH, LDB2, LDHB, LDHD, LEP, LEPROT, LETMD1, LGALS1, LGALS12, LGALS3, LGI4, LGMN, LHCGR, LHFPL6, LIFR, LILRB5, LIMA1, LIMCH1, LIN7A, LIPE, LIX1L, LLPH, LMBRD1, LMO2, LMO3, LMOD1, LNPEP, LNPK, LONRF1, LOX, LOXL4, LPAR1, LPAR6, LPIN1, LPL, LRFN5, LRMDA, LRP1, LRP1B, LRRC34, LRRN3, LRRN4CL, LSM6, LTBP4, LVRN, LY96, LYRM1, LYRM7, LYVE1, MACROD2, MAF, MAFF, MAGI2, MALSU1, MAMDC2, MAML2, MAN1A1, MAN1A2, MAN1C1, MAN2A2, MANEA, MAOA, MAOB, MAP1B, MAP1LC3B, MAP1LC3C, MAP2K1, MAP3K20, MAP3K5, MAP3K8, MAP4, MAP7D1, MAP7D3, MAPDA, MAPK10, MAPRE1, MARCO, MARK1, MASP1, MAST4, MBD2, MBIP, MBNL1, MBNL2, MBNL3, MCAM, MCCC1, MCL1, MCTP1, MDFIC, MDH1, ME1, ME3, MECR, MED11, MEDAG, MEF2C, MEIS2, MEOX1, MEOX2, MESP1, MEST, METTL5, MFAP4, MFAP5, MGLL, MGST1, MGST3, MICU3, MID1, MID2, MINDY2, MITF, MKX, MLX, MLXIPL, MLYCD, MMD, MME, MMGT1, MMP24OS, MMP28, MMRN2, MOB3B, MOB3C, MOCS1, MOCS2, MORF4L1, MPC1, MPDZ, MPEG1, MPP1, MPPED2, MRAP, MRAS, MRC1, MRGPRF, MRPL19, MRPL2, MRPL46, MRPS15, MS4A4A, MS4A6A, MS4A7, MSANTD4, MSRA, MSRB2, MSRB3, MSX1, MT1HL1, MT1M, MT1X, MTFR1L, MTHFD1, MTIF3, MTLN, MTMR10, MTURN, MXRA7, MXRA8, MYCBP2, MYCT1, MYEOV, MYH1, MYL5, MYL9, MYO16, MYO1C, MYOC, MYOM1, MYRIP, MYZAP, NAALAD2, NAB1, NABP1, NAMPT, NAP1L5, NATD1, NAV3, NCF2, NCF4, NCK1, NCOA4, NDN, NDNF, NDRG2, NDUFA12, NDUFA6, NDUFAF1, NDUFAF3, NDUFAF4, NDUFB5, NDUFS1, NDUFS4, NDUFV3, NECTIN3, NEGR1, NEK7, NEXN, NFIA, NFIB, NFIL3, NFU1, NHLRC2, NHLRC3, NID1, NID2, NINJ2, NIPSNAP3A, NIPSNAP3B, NKAPL, NKIRAS1, NLGN1, NLRP3, NMB, NMRK1, NMT2, NNAT, NNT, NOVA1, NPR1, NPR2, NPR3, NPY1R, NPY5R, NQO1, NQO2, NR1H3, NR3C1, NR3C2, NR4A1, NR4A3, NRBF2, NRN1, NRP1, NRP2, NSA2, NSMCE4A, NT5E, NTRK2, NTRK3, NUBPL, NUDT16, NUDT6, NUDT7, OAF, OGFRL1, OGN, OLFML1, OLFML3, OMD, OPA1, OPTN, OR51E1, ORMDL3, OSBPL11, OSBPL1A, OSGIN2, OSR2, OSTM1, OXCT1, P2RY12, P2RY14, PABIR1, PAIP1, PALM, PALMD, PAMR1, PAPSS2, PARD3B, PARM1, PARVA, PARVB, PBLD, PC, PCCA, PCDH18, PCDH9, PCGF5, PCK1, PCMTD1, PCNX1, PCOLCE2, PCSK5, PCYOX1, PDE11A, PDE1A, PDE2A, PDE3A, PDE3B, PDE4DIP, PDE7B, PDE8A, PDE8B, PDGFC, PDGFD, PDGFRA, PDGFRL, PDHA1, PDK2, PDK4, PDP2, PDXK, PDZD2, PDZD8, PDZRN3, PEAK1, PECAM1, PECR, PELI2, PEMT, PENK, PEPD, PER3, PEX11A, PEX19, PFKFB1, PFKFB3, PGAP4, PGCKA1, PGD, PGM1, PGM5, PGRMC2, PHACTR2, PHGDH, PHKA2, PHLDA3, PHLDB2, PHYH, PI16, PIAS2, PID1, PIGP, PIK3CA, PIK3R1, PIM1, PINK1, PIP4P2, PIR, PJA1, PKD1L2, PKD2, PKDCC, PKIG, PLA2G2A, PLA2G4A, PLA2G5, PLAAT3, PLAAT5, PLAC9, PLAGL1, PLCL2, PLD1, PLEKHG6, PLEKHH2, PLEKHM3, PLIN1, PLIN2, PLIN4, PLIN5, PLN, PLOD2, PLP1, PLPBP, PLPP1, PLPP3, PLPP7, PLRG1, PLS3, PLSCR4, PLTP, PLXNA4, PMM1, PMP22, PNPLA2, PNRC1, PODN, POGLUT3, POLE4, POLI, POLK, POLR2E, POLR2L, POLR3GL, POMP, POP5, POPDC3, PPARA, PPARG, PPARGC1A, PPID, PPM1A, PPM1B, PPM1L, PPP1R14A, PPP1R15A, PPP1R1A, PPP1R36, PPP2R1B, PPP2R3C, PPP2R5A, PPP3CB, PPP6C, PPTC7, PRADC1, PRDX3, PRDX6, PRELP, PREX2, PRG4, PRICKLE2, PRIMA1, PRKAR1A, PRKAR2B, PRKD1, PRKD3, PROCR, PROS1, PRR5, PRRG1, PRRG3, PRRX1, PRXL2A, PRXL2C, PSIP1, PTCD2, PTEN, PTGDS, PTGER3, PTGER4, PTGFR, PTGIS, PTGR1, PTGS2, PTH1R, PTH2R, PTPN11, PTPN14, PTPN21, PTPN4, PTPRB, PTPRG, PTPRM, PTPRS, PTX3, PXDC1, PXK, PXMP2, PYGL, PYGM, PYROXD2, QDPR, QKI, QTMAN, RAB11FIP2, RAB23, RAB29, RAB2A, RAB6B, RAB7B, RAB8B, RAB9A, RABGAP1L, RABL3, RAD23B, RAI2, RAP1A, RARRES2, RASA3, RASD1, RASGRF2, RASSF3, RASSF4, RASSF9, RBM7, RBMS1, RBMS2, RBMS3, RBP4, RBP7, RBPMS, RBPMS2, RCAN2, RCBTB2, RDH10, RDH5, RDX, RECK, RELN, RERGL, RETREG2, RETSAT, RFLNB, RFTN1, RFTN2, RFX2, RGCC, RGL1, RGN, RGS17, RGS2, RGS22, RGS3, RGS7BP, RHOA, RHOBTB3, RHOJ, RHOQ, RHOU, RHOXF1, RIDA, RILP, RIMKLB, RIOK3, RMDN1, RMDN2, RMND1, RNASE1, RNASE4, RND3, RNF11, RNF125, RNF130, RNF14, RNF141, RNF145, RNF150, RNF157, RNF180, RNF41, RNLS, ROBO1, ROBO4, ROCK1, ROCK2, RORB, RPH3AL, RPP30, RPRD1A, RPS27L, RPS6KA3, RRAGC, RRAGD, RRAS, RRAS2, RSL1D1, RSPO3, RTN1, RTN3, RTN4, RUNDC3B, RUNX1T1, RWDD1, RWDD2B, RXRA, S100A10, S100A4, S100A6, S100B, S1PR1, SAMD4A, SAMD8, SAP18, SAR1A, SART1, SASH1, SATB1, SAV1, SBF2, SC5D, SCARA5, SCD, SCIN, SCML1, SCN4B, SCO1, SCP2, SCRN2, SDC2, SDCBP, SDHAF3, SDHAF4, SDHB, SDHC, SDHD, SEC22B, SEC23A, SEC62, SEC63, SEL1L2, SELENOP, SEMA3A, SEMA3C, SEMA3G, SEMA6D, SERINC1, SERPINF1, SERPING1, SESN3, SESTD1, SETD7, SETD9, SFRP1, SGCB, SGCD, SGCE, SGCG, SGK2, SGTB, SH3BGRL2, SH3BP5, SH3D19, SH3GLB1, SH3KBP1, SHE, SHOX2, SIDT2, SIK2, SIM1, SIRT1, SKAP2, SKIC3, SKIC8, SKP1, SLAIN2, SLC16A1, SLC16A2, SLC16A7, SLC19A3, SLC1A3, SLC22A3, SLC24A3, SLC25A1, SLC25A16, SLC25A18, SLC25A20, SLC25A33, SLC25A37, SLC25A46, SLC25A51, SLC26A7, SLC29A4, SLC2A3, SLC30A4, SLC31A2, SLC35C1, SLC35G1, SLC35G2, SLC41A2, SLC44A1, SLC4A4, SLC5A3, SLC66A3, SLC7A10, SLC9A6, SLC9A9, SLFN5, SLIT2, SLIT3, SLU7, SMAD2, SMAD6, SMAD9, SMARCA2, SMIM10, SMIM19, SMIM20, SMIM3, SNCA, SNCG, SNED1, SNN, SNRK, SNRNP27, SNTA1, SNTB2, SNX1, SNX10, SNX2, SNX21, SNX3, SNX5, SOBP, SOCS2, SOCS3, SOD2, SOD3, SORBS1, SORBS2, SORT1, SOS1, SOX5, SOX6, SOX7, SPARC, SPARCL1, SPART, SPATA7, SPATA9, SPATS2L, SPIDR, SPMIP6, SPON1, SPRY1, SPRY2, SPSB1, SPTBN1, SPX, SREK1IP1, SRGN, SRPX, SRPX2, SRR, SSB, SSBP2, SSPN, ST13, ST3GAL3, ST3GAL6, ST6GALNAC3, ST6GALNAC6, STAB1, STAMBPL1, STARD13, STAT5A, STAT5B, STAU2, STEAP1, STEAP2, STK17B, STON1, STOX1, STRADB, STS, STX11, STX12, STX7, STX8, STXBP1, STXBP6, SUB1, SUCLA2, SUCLG1, SUCLG2, SVBP, SVEP1, SYN2, SYNC, SYNE1, SYNM, SYNPO, SYNPO2, SYTL4, TACC1, TBX15, TBX18, TBX5, TCAIM, TCEA2, TCEAL7, TCF4, TCF7L2, TEAD1, TEF, TEK, TENM1, TENM3, TENM4, TF, TFE3, TFPI, TFPI2, TGFBR2, TGFBR3, THBD, THBS1, THBS4, THEMIS2, THRB, THRSP, THSD7B, THYN1, TIMP3, TIMP4, TIPARP, TK2, TKT, TLCD2, TLCD4, TLE1, TLN1, TLN2, TLR3, TLR4, TM4SF18, TM7SF2, TMED5, TMEM100, TMEM120A, TMEM120B, TMEM126A, TMEM126B, TMEM132C, TMEM135, TMEM140, TMEM14B, TMEM170B, TMEM200B, TMEM218, TMEM220, TMEM230, TMEM243, TMEM245, TMEM255A, TMEM256, TMEM273, TMEM37, TMEM47, TMEM53, TMEM64, TMLHE, TMOD1, TMT1A, TMTC1, TNFAIP8, TNFRSF21, TNIP1, TNMD, TNN, TNNT3, TNS1, TNS2, TOR1AIP1, TPGS2, TPPP, TPPP3, TPST1, TPST2, TRARG1, TRDN, TRHDE, TSC22D3, TSEN15, TSHZ2, TSKU, TSLP, TSPAN3, TSPAN4, TSPAN7, TSPAN8, TST, TTC28, TTC7B, TTLL7, TUBB2A, TUBB6, TWIST1, TWIST2, TXLNG, TXNIP, TXNL1, TYRO3, UBA2, UBE2D4, UBE2E2, UBE2E3, UBE3B, UBL3, UBR3, UBXN8, UCHL1, UFSP2, UGP2, UQCR10, UQCRC2, UQCRFS1, UROD, USP25, USP30, USP53, UST, UTRN, VAMP3, VAMP5, VEGFB, VEGFC, VGLL3, VIM, VIT, VKORC1L1, VLDLR, VPS29, VPS37A, VPS41, VPS53, VSIG4, VSTM4, VTI1B, VWF, WASF3, WASHC3, WASHC4, WBP4, WDR86, WLS, WNT11, WTAP, XG, XPOT, YAP1, YIPF5, YIPF6, YME1L1, ZBED11, ZBED3, ZBTB16, ZBTB20, ZBTB24, ZBTB4, ZBTB47, ZC3H12C, ZCCHC24, ZDHHC2, ZDHHC3, ZDHHC4, ZEB1, ZEB2, ZFAND5, ZFHX4, ZFP36, ZFPM2, ZFYVE21, ZHX1, ZNF106, ZNF226, ZNF25, ZNF366, ZNF423, ZNF438, ZNF518B, ZNF521, ZNF677, ZNF91, ZSWIM7, ZYG11B

Column: 41598_2025_85366_MOESM2_ESM.xlsx-Dowregulated-Gene_symbol
Genes (1867): ABAT, ABCC10, ABCC3, ABCC5, ABCG1, ABHD11, ABHD17C, ABHD2, ABI2, ABRACL, ACTN4, ADAM8, ADAR, ADGRG1, ADNP, ADSS2, AEBP1, AFDN, AFF4, AGAP1, AGAP4, AGPAT5, AGR2, AGR3, AGRN, AHCY, AJUBA, AKAP10, AKAP8, AKAP8L, ALCAM, ALDH18A1, ALDH3B2, ALMS1, AMMECR1, ANAPC5, ANK3, ANKHD1, ANKRD10, ANKRD13A, ANKRD13D, ANKRD30A, ANKRD30B, ANKRD36, ANKRD36B, ANKRD50, ANKZF1, ANLN, ANO1, ANTKMT, ANXA9, AP1G1, AP1G2, AP1M2, AP1S2, AP1S3, AP2B1, AP3D1, APEX2, APH1A, APOBEC3B, APP, APTX, AQP3, ARF1, ARF3, ARFGAP1, ARFGEF1, ARFGEF3, ARFIP2, ARGLU1, ARHGAP32, ARHGAP39, ARHGEF10, ARHGEF2, ARMC8, ARMC9, ARNT2, ARPC5L, ARRDC1, ARSD, ASB13, ASCL2, ASNS, ASPM, ASXL1, ASXL2, ATAD2, ATAD2B, ATAD3A, ATG16L1, ATP13A1, ATP13A2, ATP1A1, ATP1B1, ATP2A2, ATP2A3, ATP2C2, ATP5F1C, ATP5IF1, ATP6AP1, ATP6V0B, ATP8B1, ATXN7L3B, AUNIP, AURKA, AUTS2, B2M, B3GALNT1, B3GALT5, B3GALT6, B3GAT3, B4GALNT3, B4GALT3, BACE2, BAG1, BAIAP2, BAIAP2L1, BAMBI, BANF1, BARD1, BCAS1, BCAS4, BCCIP, BCL11A, BCL11B, BCL2L1, BCL2L11, BCOR, BDP1, BEX2, BGN, BHLHE40, BICD1, BICDL1, BICDL2, BIK, BIRC5, BLM, BLNK, BMPR1B, BRD2, BRD3, BRIP1, BRMS1, BRWD1, BSPRY, BST2, BTN2A2, BUB1B, BUB3, BZW2, C19orf33, C1orf116, C1orf35, C1orf56, C2CD3, C3orf52, C5orf46, C6orf132, C6orf141, C9orf152, CA12, CABLES2, CABYR, CACNA1D, CACNA2D2, CACNB3, CAD, CADM4, CALD1, CALML5, CAMK2N1, CAND1, CANT1, CAPG, CAPN1, CAPN13, CAPN8, CAPS, CARD10, CASP2, CASZ1, CBFA2T2, CBR4, CBS, CBX2, CBX3, CBX4, CBX5, CCAR1, CCDC125, CCDC137, CCDC14, CCDC167, CCDC24, CCDC85C, CCDC88C, CCDC9B, CCN4, CCNA2, CCNB1, CCNB2, CCNE2, CCNF, CCNL2, CCR5, CD2, CD24, CD2BP2, CD44, CD47, CD9, CDC20, CDC25B, CDC42SE1, CDC50B, CDC7, CDCA3, CDCA4, CDCA5, CDCA7, CDCA8, CDCP1, CDH1, CDH11, CDH3, CDK1, CDK12, CDK5RAP3, CDKN3, CDS1, CDT1, CEACAM1, CEACAM5, CEACAM6, CELSR1, CELSR2, CELSR3, CENPF, CENPK, CENPM, CENPU, CENPW, CEP15, CEP164, CEP41, CEP55, CEP68, CEP85, CEPT1, CERS2, CERS4, CERS6, CFAP44, CFB, CFDP1, CGN, CHD1L, CHD2, CHD3, CHD4, CHD6, CHD7, CHDH, CHKA, CHML, CHMP4C, CHPF2, CHST11, CHST15, CHTF18, CHTOP, CIRBP, CKAP2, CKAP4, CKS2, CLBA1, CLDN3, CLDN4, CLDN7, CLEC7A, CLGN, CLIP1, CLK2, CLK4, CLMN, CLNS1A, CLSTN1, CMPK2, CMTM4, CMYA5, CNKSR1, CNNM4, CNOT11, CNOT7, CNPY2, CNPY3, CNTNAP2, COBL, COG2, COL10A1, COL11A1, COL12A1, COL13A1, COL16A1, COL1A1, COL1A2, COL27A1, COL4A5, COL5A1, COL5A2, COL7A1, COL8A2, COMMD5, COMP, CORO1B, CORO2A, COX20, COXFA4L3, CP, CPSF6, CRABP2, CRACDL, CRACR2A, CRACR2B, CRB3, CREB3L4, CREBZF, CRIP2, CRIPT, CSK, CSNK1A1, CSNK1D, CSPP1, CST6, CSTF3, CTBP2, CTHRC1, CTPS1, CTPS2, CTSD, CTTN, CUX1, CXADR, CXCL10, CXCL11, CXCL9, CXCR4, CYB561, CYFIP2, CYP2B6, CYP2R1, CYP4Z1, CYTH2, D2HGDH, DACH1, DAGLB, DBF4, DCAF13, DCAF7, DCAF8, DCBLD1, DCTPP1, DCUN1D2, DDAH1, DDX11, DDX17, DDX31, DDX39A, DDX50, DDX56, DEF6, DEGS2, DENND11, DENND1B, DENND2B, DENR, DEPDC1, DGCR2, DGKD, DGKE, DGKH, DGKQ, DHCR24, DHCR7, DHRS13, DHX33, DIAPH1, DIDO1, DIS3L2, DKK3, DLG1, DLG3, DLG5, DLGAP5, DMKN, DMXL1, DNAAF5, DNAH5, DNAJC1, DNAJC12, DNAJC22, DNAJC7, DNAJC9, DNMT1, DNMT3A, DNMT3B, DOCK5, DOK7, DPCD, DPP3, DPP7, DRC11, DSC2, DSG2, DSP, DTL, DTX3, DTX3L, DTYMK, DUSP16, DUSP5, DYNC2I2, DYRK2, E2F3, E2F7, E2F8, E4F1, EBLN2, EBPL, ECE2, ECT2, EEIG1, EFHC1, EFHD1, EFNA1, EFNA4, EGLN3, EHD3, EHF, EHMT2, EIF1AD, EIF2AK1, EIF2AK3, EIF2B5, EIF3B, EIF3C, ELAPOR1, ELAVL2, ELF3, ELF4, ELL3, ELMO3, ELP2, EME1, EME2, EMP2, ENAH, ENC1, ENGASE, ENO2, ENPP5, ENTPD6, ENTR1, EOLA2, EP400, EPB41L5, EPCAM, EPG5, EPHB3, EPHB4, EPN3, EPPK1, EPS8L1, EPS8L2, ERBB2, ERBB3, ERBB4, ERG28, ERGIC1, ERMP1, ERN1, ERP27, ESCO1, ESPL1, ESRP1, ETNK1, ETV6, EVL, EWSR1, EXOC7, EXOSC4, EZH2, EZR, F11R, F12, F2RL1, F2RL2, FAAH, FAAH2, FADD, FAM110A, FAM110C, FAM111A, FAM174B, FAM185A, FAM234B, FAM241B, FANCD2, FANCF, FANCG, FANCI, FANCL, FANK1, FARP1, FARSA, FBLIM1, FBN2, FBXL16, FBXL20, FBXO32, FBXO45, FBXO46, FEN1, FGD3, FGFR3, FGFR4, FHDC1, FHIP1B, FIGNL1, FJX1, FKBP11, FKBP4, FLNB, FLRT3, FLVCR1, FN1, FNBP1, FNBP1L, FNBP4, FOXA1, FOXK2, FOXM1, FOXO6, FRAS1, FRK, FRMD8, FUBP1, FUS, FXYD3, FYB2, FZD1, FZD2, FZD3, FZD6, GAA, GABBR1, GAK, GALE, GALNT10, GALNT2, GALNT3, GALNT6, GALNT7, GART, GAS2L3, GATA2, GATA3, GATD1, GCAT, GCH1, GCNT2, GDAP1, GDF15, GDPD1, GEN1, GFUS, GGA3, GGCT, GGT6, GINS1, GINS2, GJB2, GLI3, GLYATL2, GMDS, GNAS, GOLM1, GOLM2, GON4L, GOPC, GORAB, GOT2, GP2, GPAT4, GPATCH2, GPATCH2L, GPR157, GPR160, GPR27, GPR39, GPRC5A, GPSM2, GRAMD1A, GRAMD1C, GRB10, GREB1, GRHL1, GRHL2, GRP, GRTP1, GSDMD, GSPT1, GSTA4, GSTO2, GTF2IRD2, GTF3A, GTF3C1, GTF3C2, GTF3C4, GTSE1, H2AC25, H2AC6, H2AX, H2BC12, H2BC12L, H2BC21, H2BC5, H2BC9, H3C6, H4C8, HACD3, HAGHL, HDAC1, HDGF, HELLS, HERC6, HES1, HES4, HES6, HGS, HID1, HIP1R, HJURP, HK1, HLA-B, HLA-DQB2, HLA-F, HM13, HMG20B, HMGA1, HMGB3, HMGN1, HMMR, HNRNPA1, HNRNPA2B1, HNRNPD, HOMER1, HOMER3, HOOK1, HOXC10, HPN, HPRT1, HS6ST1, HS6ST3, HSD17B7, HSPA2, HSPBP1, HTATIP2, HTRA4, HYOU1, IDH2, IDI1, IER3, IER5L, IFI44, IFI6, IGF1R, IGFBP2, IGSF3, IGSF9, IKBKB, IL17RB, IL4I1, ILDR1, ILF3, INAVA, ING5, INHBA, INPP4B, INPP5J, INTS7, IP6K2, IPO4, IPO9, IQCE, IQCK, IQGAP3, IRF1, IRF2BP2, IRF3, IRF6, IRF7, IRF9, IRX2, IRX3, IRX5, ISG15, ISG20, ISG20L2, ISYNA1, ITGA2, ITGB4, ITGB8, ITPR1, ITPR3, JADE2, JADE3, JAG2, JAK3, JARID2, JMJD4, JPH1, JPT1, JUP, KANSL1, KAT2A, KCNE4, KCNK1, KCNK6, KCNN4, KCNS3, KCTD1, KCTD15, KCTD5, KDM2A, KDM4B, KDM5B, KDM6B, KHDC4, KIAA0319L, KIAA1217, KIAA1671, KIAA1958, KIF11, KIF15, KIF16B, KIF18B, KIF20A, KIF22, KIF23, KIF26B, KIF2C, KIF3A, KIF4A, KIF5C, KIFC1, KIFC2, KISS1R, KLF5, KLHDC7B, KLHL42, KLRG2, KMT2B, KMT2D, KNL1, KNOP1, KNTC1, KPNA2, KRAS, KRI1, KRT15, KRT18, KRT19, KRT6B, KRT7, KRT8, KRT80, KRTCAP3, LAD1, LAGE3, LAMA5, LAMP3, LAPTM4B, LARP4B, LAT, LCLAT1, LCMT1, LCOR, LDB1, LDLRAD4, LEF1, LIG1, LIG3, LIMK2, LINS1, LLGL2, LMLN, LMNB1, LMNB2, LMO7, LMTK2, LPAR2, LPCAT1, LRATD1, LRATD2, LRBA, LRCH3, LRG1, LRIG2, LRP2, LRP8, LRPPRC, LRRC1, LRRC15, LRRC59, LRRC8E, LRRFIP1, LRRN1, LSG1, LSR, LTF, LUC7L, LUC7L3, LY6E, LY75, LYPD3, LYPD6B, LZTS1, MACROH2A1, MAD2L1, MAGED1, MAGED2, MAGEF1, MAGI1, MAGI3, MAL2, MAN1B1, MANEAL, MAP3K13, MAP3K9, MAP4K4, MAP7, MAPK13, MAPKAPK2, MARCKSL1, MARVELD2, MARVELD3, MATCAP2, MATR3, MAZ, MB, MBD6, MBOAT1, MBOAT2, MBOAT7, MCF2L, MCM2, MCM4, MCM5, MCM7, MDC1, MDK, MDM4, MEAK7, MED1, MED16, MED26, MEGF10, MELK, MELTF, MEN1, METRN, METTL1, METTL3, METTL9, MEX3A, MFAP2, MFSD6, MGAT4A, MGAT4B, MGME1, MGP, MICAL1, MICAL2, MICALL1, MICALL2, MICB, MID1, MIDN, MIF, MISP, MKI67, MLLT11, MLLT3, MLLT6, MLPH, MMEL1, MMP1, MMP11, MMP13, MMP3, MMP9, MOGS, MORC2, MORF4L2, MOV10, MPZL1, MPZL2, MREG, MRPS30, MRPS5, MRTFB, MSI2, MST1R, MTA1, MTCL1, MTCL2, MTF2, MTFP1, MTFR2, MTG1, MTHFD2, MTUS1, MUC1, MUC20, MX1, MXRA5, MYB, MYBL1, MYBL2, MYEF2, MYH9, MYO10, MYO19, MYO1D, MYO5B, MYO5C, MYO6, MYOF, MZF1, N4BP2L2, NAA25, NAA40, NACA, NADSYN1, NAIP, NANS, NAPB, NAPEPLD, NASP, NAT1, NAT10, NAT14, NAV2, NBEAL2, NBPF4, NCAPD2, NCAPG, NCOA2, NCOA3, NCOA5, NDC1, NDC80, NDE1, NEBL, NECAB3, NECTIN2, NECTIN4, NEK2, NEK5, NEMP1, NETO2, NEURL1B, NFATC2IP, NFKBIE, NGEF, NHERF1, NHSL3, NIBAN2, NINL, NIPAL3, NIPSNAP1, NKTR, NLK, NLN, NLRC5, NLRP2, NME1, NME3, NME7, NMRAL1, NOD2, NOL4L, NONO, NOP2, NOXA1, NPAS2, NPDC1, NPIPA1, NPM1, NPNT, NR2C2AP, NR2F2, NR2F6, NRARP, NREP, NRIP3, NSD2, NSUN5, NSUN6, NSUN7, NUDT16L1, NUF2, NUFIP2, NUMA1, NUP210, NUP62, NUSAP1, NVL, OAS2, OAS3, OBSL1, OCIAD2, OCLN, ODF2, OFD1, OGA, OGT, ORAI2, ORC6, OTUD7B, OVOL1, OVOL2, P2RX4, P3H4, P4HB, P4HTM, PAAF1, PABPC1L, PACSIN2, PADI2, PAFAH1B3, PAGR1, PAICS, PAIP1, PAK4, PAK6, PAQR4, PAQR6, PARD6B, PARP10, PARP12, PARP14, PARP9, PATJ, PATZ1, PAWR, PAXBP1, PBK, PBX1, PCBP2, PCDHGA4, PCGF2, PCGF3, PCLAF, PCNA, PCNX2, PCSK6, PCYOX1L, PDCD6, PDE7A, PDIA3, PDIA4, PDIK1L, PDK3, PDLIM5, PDRG1, PDS5B, PDSS1, PDZK1IP1, PEG10, PERP, PEX11B, PFKFB4, PFKP, PGAP2, PGAP3, PGGHG, PGM2L1, PHF12, PHF19, PHF20L1, PHKG2, PHLDA2, PHLDB3, PHYKPL, PIAS3, PIAS4, PIGM, PIGU, PIGW, PIK3C2A, PIK3R2, PIK3R3, PIMREG, PIP4K2C, PKIB, PKM, PKP4, PLA2G2C, PLAAT4, PLAU, PLCB4, PLCH1, PLEK2, PLEKHA6, PLEKHA8, PLEKHB1, PLEKHF2, PLEKHS1, PLK2, PLP2, PLPP2, PLPP4, PLPP5, PLS1, PLXNA1, PLXNB2, PMAIP1, PNISR, PNKD, PNMA8A, PNN, POGK, POGZ, POLB, POLD1, POLR1B, POLR1C, POLR2H, POSTN, POTEM, POU2F3, PPA2, PPAT, PPFIA1, PPFIA3, PPFIBP1, PPM1H, PPP1CA, PPP1R10, PPP1R13L, PPP1R14B, PPP1R35, PPP1R9A, PPP2R2C, PPP4C, PRC1, PRDM15, PRDX2, PRELID1, PREX1, PRICKLE1, PRKCI, PRKCZ, PRKD2, PRKRA, PRKX, PRLR, PRMT1, PROM2, PRP4K, PRPF19, PRPF3, PRPF38B, PRR11, PRR14, PRR14L, PRR15, PRR15L, PRRC1, PRRC2A, PRRC2C, PRRG4, PRRT2, PRRT3, PRSS16, PRSS23, PRSS8, PRXL2B, PSD3, PSD4, PSMA5, PSMB7, PSMG3, PSMG4, PSRC1, PTBP3, PTCD3, PTDSS1, PTGFRN, PTK2, PTK6, PTOV1, PTP4A3, PTPA, PTPRF, PTPRJ, PTPRK, PTTG1, PTTG1IP, PUS1, PUS7, PYCARD, PYCR1, PYCR3, QPRT, QSOX1, R3HDM4, RAB11FIP1, RAB11FIP3, RAB11FIP4, RAB15, RAB17, RAB18, RAB25, RAB26, RAB27A, RAB27B, RAB38, RAB3D, RAB3IP, RAB40C, RABEP2, RABL6, RACGAP1, RAD51AP1, RAD9A, RAE1, RAF1, RAI1, RAI14, RALGAPB, RALGPS1, RALGPS2, RALY, RAMP1, RANGAP1, RAP1GAP, RAP1GAP2, RAPGEF6, RAPH1, RARA, RASAL2, RASEF, RASGEF1A, RASGRP1, RASSF10, RASSF6, RASSF7, RBBP4, RBBP6, RBM10, RBM12B, RBM14, RBM15, RBM25, RBM39, RBM47, RBM5, RBM6, RBM8A, RCAN3, RCC1, RCC2, RDH13, RECQL4, REEP1, REL, REPS2, RET, RETREG2, RFC3, RFC4, RFX2, RFX5, RGL2, RGS16, RGS4, RHBDD3, RHBDF1, RHBDF2, RHNO1, RHOD, RHOH, RHOT2, RHPN2, RIPK4, RMI1, RMI2, RNASEH2A, RND1, RNF144B, RNF183, RNF187, RNF207, RNF213, RNF24, RNF40, RNF43, RNF44, RNPC3, RNPEP, ROGDI, RORC, RPAIN, RPL37A, RPL7, RPS21, RPS24, RPS6KA1, RPS6KB2, RRBP1, RREB1, RRM2, RRP12, RRS1, RSAD2, RSKR, RSPH1, RSRP1, RTKN, RUFY3, RUNX2, RUSC1, RUVBL1, RUVBL2, S100A14, S100A16, S100A2, S100A7, S100P, SAC3D1, SACK1B, SACK1D, SACK1H, SAMD12, SAMD4B, SAPCD2, SART3, SAYSD1, SBK1, SBSPON, SCAF4, SCARB2, SCNN1A, SCRIB, SCUBE3, SCYL3, SDC1, SDC4, SDF2L1, SDR42E1, SEC16A, SEC23B, SEC61A1, SEC61A2, SELENOH, SELENOI, SEMA3F, SEMA4B, SEMA4C, SEMA4D, SERINC2, SERPINA1, SERPINA3, SERPINB6, SERTAD4, SETD1B, SETD4, SETD5, SETDB1, SEZ6L2, SF1, SFI1, SFN, SFPQ, SFXN5, SGO2, SGPL1, SGSM2, SH2B2, SH2D3A, SH3BP4, SH3RF1, SHANK2, SHB, SHCBP1, SHISA2, SHMT2, SHROOM2, SHROOM3, SHTN1, SIDT1, SINHCAF, SIPA1L2, SIPA1L3, SIRT7, SIX4, SLAMF8, SLC11A2, SLC12A2, SLC12A7, SLC12A8, SLC16A6, SLC1A2, SLC1A4, SLC20A1, SLC25A13, SLC25A15, SLC25A29, SLC26A11, SLC26A6, SLC2A1, SLC2A10, SLC35A2, SLC35D1, SLC35F2, SLC35H1, SLC37A1, SLC38A1, SLC38A9, SLC39A11, SLC39A4, SLC39A6, SLC44A1, SLC44A2, SLC44A3, SLC44A4, SLC44A5, SLC4A11, SLC4A8, SLC52A2, SLC6A6, SLC75A1, SLC7A1, SLC7A11, SLC7A5, SLC9A1, SLC9A7, SLITRK6, SLX4IP, SMAGP, SMARCA4, SMARCC1, SMC4, SMG5, SMIM14, SMIM22, SMKR1, SMN1, SMYD3, SNRNP200, SNRNP70, SNRPA1, SNRPB, SOCS5, SOCS7, SORBS2, SORD, SORL1, SOS1, SOX11, SOX12, SOX4, SOX6, SOX9, SP110, SP3, SP6, SPAG1, SPAG4, SPAG5, SPATA13, SPATA17, SPATS2, SPC24, SPDEF, SPDYE2, SPHK1, SPICE1, SPIN4, SPINT1, SPINT2, SPNS1, SPP1, SPPL2B, SPPL3, SPRING1, SQLE, SQSTM1, SRARP, SRCIN1, SRD5A1, SRGAP1, SRPK1, SRRM2, SRRT, SRSF1, SRSF4, SRSF6, SRSF7, SS18L1, SSRP1, SSX2IP, ST14, ST3GAL1, ST6GAL2, ST6GALNAC2, ST6GALNAC5, STAP2, STARD10, STARD3, STAT1, STC1, STC2, STIL, STK26, STK4, STMN1, STRAP, STRBP, STX3, STX6, STYK1, SUCO, SUDS3, SUGP2, SULF1, SULF2, SUN1, SUPT20H, SUSD2, SUSD3, SUSD4, SUSD6, SUZ12, SVIP, SYCP2, SYMPK, SYNE4, SYNGR2, SYNJ2, SYT12, SYT13, SYT17, SYT7, SYTL1, SYTL2, TACC3, TACSTD2, TAF15, TAF1C, TAF1D, TAF4, TAGLN2, TANC2, TAP1, TAP2, TAPBP, TARBP1, TARDBP, TASOR2, TBC1D30, TBC1D8, TBC1D9, TBCD, TBX3, TC2N, TCEAL3, TCF20, TCF3, TCIRG1, TDG, TDO2, TEFM, TELO2, TENT2, TENT5C, TES, TESMIN, TET3, TEX9, TFAP2A, TFAP2B, TFAP2C, TFF1, TFF3, TFPT, TGFBR1, TGIF1, TGIF2, TGOLN2, THBS2, THRAP3, THSD4, TIA1, TIAM1, TIFA, TIGD1, TIMELESS, TIMP1, TINCR, TIPE1, TJP3, TK1, TLCD1, TLE3, TM4SF1, TMC4, TMC5, TMCC1, TMED10, TMED3, TMED9, TMEM121, TMEM125, TMEM132A, TMEM134, TMEM141, TMEM158, TMEM161B, TMEM184A, TMEM200A, TMEM25, TMEM267, TMEM41B, TMEM63A, TMEM87B, TMEM9, TMEM97, TMF1, TMPO, TMPRSS2, TMPRSS3, TNC, TNFRSF10A, TNFRSF12A, TNFRSF19, TNK2, TNNT1, TNRC18, TNRC6A, TOMM34, TOP1MT, TOP2A, TOP6BL, TOX3, TP53BP2, TP53I11, TP53INP1, TPBG, TPD52, TPD52L1, TPM1, TPM3, TPM4, TPRN, TPX2, TRA2A, TRAF3IP3, TRAF4, TRAF5, TRAF7, TRAFD1, TRAK1, TRAPPC10, TRERF1, TRIB2, TRIB3, TRIM11, TRIM14, TRIM25, TRIM26, TRIM28, TRIM29, TRIM36, TRIM4, TRIM45, TRIM47, TRIM59, TRIO, TRIP13, TRIR, TRIT1, TRMT13, TRPM4, TRPS1, TRRAP, TSC22D4, TSEN54, TSPAN1, TSPAN13, TSPAN17, TSPAN5, TSPOAP1, TSTD1, TTC14, TTC22, TTC39A, TTC6, TTK, TTLL12, TTLL4, TUBA4A, TUFT1, TUG1, TYMP, TYMS, U2AF1, U2AF2, U2SURP, UBAP2L, UBE2C, UBE2D3, UBE2I, UBE2S, UBE2T, UBE2Z, UBN2, UBQLN4, UBTF, UGCG, UHMK1, UHRF1, UNC5A, UNC5B, USP21, USP25, USP31, USP34, USP42, USP54, UVSSA, VAMP1, VAMP8, VANGL1, VANGL2, VARS1, VAV2, VAV3, VCAN, VCPKMT, VDR, VGLL4, VMP1, VPS13B, VPS13D, VPS37A, VPS37B, VPS37C, VTCN1, VTI1A, VWA1, WDR1, WDR11, WDR4, WDR46, WDR5, WDR54, WDR6, WDR90, WEE1, WFDC2, WNK1, WNK4, WRNIP1, WSB1, WWC1, WWC3, XBP1, XPO1, XPO5, XPO7, XPR1, XYLT2, YARS1, YDJC, YIPF2, YME1L1, YTHDC2, YTHDF1, ZBTB41, ZBTB42, ZBTB48, ZCCHC7, ZDHHC13, ZDHHC9, ZFAND6, ZFTRAF1, ZFYVE16, ZG16B, ZIC1, ZKSCAN1, ZMYM2, ZMYND19, ZMYND8, ZNF101, ZNF107, ZNF121, ZNF124, ZNF160, ZNF165, ZNF207, ZNF217, ZNF239, ZNF254, ZNF26, ZNF260, ZNF281, ZNF3, ZNF320, ZNF367, ZNF431, ZNF432, ZNF443, ZNF444, ZNF451, ZNF467, ZNF469, ZNF493, ZNF496, ZNF500, ZNF512B, ZNF518A, ZNF544, ZNF562, ZNF587, ZNF587B, ZNF606, ZNF618, ZNF623, ZNF629, ZNF641, ZNF654, ZNF678, ZNF682, ZNF692, ZNF700, ZNF703, ZNF711, ZNF736, ZNF738, ZNF764, ZNF776, ZNF785, ZNF827, ZNF83, ZNF862, ZNF875, ZNF92, ZSCAN16, ZWILCH, ZWINT, ZXDC
